Paper: PMC7529458 (part 4 of 5)
Source: Rummagene, which extracts columns of genes from supplementary tables. Genes are given as human symbols even where the study used another organism, and not in the table's order.

Column: elife-59885-fig2-data1.xlsx-Clustering_Output-Gene_names
Caption: This resulted in the high confidence identification of 4813 proteins and 18,675 phosphorylation sites (**Figure 2—source data 1**)  Total proteome data and clustering analysis of mitotic exit triggered using CDK inhibtion
Genes (2099): SF3B4, FAF1, IMPA2, NLE1, RPS4X, RPL21, MATR3, RRM1, FKBP1A, ERLIN2, AP2S1, RCC1, SUGT1, PFDN6, EIF3B, DECR1, FLYWCH2, P4HA1, ASS1, IKBIP, CPSF7, MANF, SUPT5H, TPI1, AUP1, FERMT2, PSMD12, KIF4A, SLC16A1, ABRAXAS2, TUBB, UPF2, ARPC5, RPS5, MCM7, RPL19, LRRC40, RTN4, ATP6V1E1, UBA3, DPYSL2, RALY, SPAG9, PDCD11, CRIP1, ACADM, HDAC2, CTSZ, CUL4B, PAFAH1B2, ADSS2, CYB5R3, U2AF2, HACL2, TXN, BCL10, PNP, NDUFS3, RFC5, CAPZA1, TES, RPL12, MICU2, EIF2S1, GNG12, POLD1, ARHGAP1, CDC5L, TIMM8A, SEC24C, LETM1, MVP, WNK1, PLS3, IDH3B, RPL35A, S100A6, SRSF5, HUWE1, UBE2M, HEXB, GSDME, HSD17B10, NELFCD, CARM1, MAP7, TARDBP, HNRNPC, HADHB, FEN1, RAB2A, PSMD10, SLC3A2, CCDC6, TMED4, HDGFL2, HEATR1, PSMD7, L1CAM, RAB10, RPS27, HEBP1, HLA-C, EXOSC3, SORBS2, CBR1, TPX2, CAB39, PPP4R2, DDX42, API5, NIT2, NME1, NAA38, TUBA1B, HSP90AA1, RBM12, AK4, ADPRS, DAZAP1, PON2, NSDHL, RPAP3, COX5B, YTHDF3, PACSIN3, SSRP1, PES1, MTRR, COX6C, EMC2, IPO8, SEC23IP, INPPL1, TCOF1, EIF3G, PSMA5, TSLIG3B, MAP4, NQO1, RIPK1, ATP5F1B, RRP8, SAE1, KLC2, MRPL11, CTBP2, TXNRD1, HSP90B1, SBDS, FLNA, WDR75, ZC3HAV1, SOD1, PCYOX1, NUP153, UGGT1, AP3D1, PFDN5, SLC25A1, BZW1, FARSA, DDAH1, PSMG2, EIF2B1, PLOD2, RUFY1, PPIL3, FUBP3, PACSIN2, SF3B3, PDE12, NDRG1, DEK, GFPT1, RPS17, CSTF3, CKS2, PDIA6, GSS, GSTM3, CNOT1, CHMP2A, SNX6, IDH1, CRIP2, PRPF19, IGF2BP1, TATDN1, GTF2F1, USP8, SQSTM1, TPT1, SUMF2, NOL7, RFC4, IDH3A, EIF3L, ACAA2, MRPL39, EEF1D, S100A16, GNL1, ATXN10, PPID, CTH, TACC3, RANGAP1, HNRNPK, CDK4, POR, TACO1, CAPN2, WDR3, EDF1, NT5C3A, HNRNPA2B1, UBE2Z, PRMT5, OGFR, RRP1B, LDHB, PSME1, CLTA, PWP1, CCAR2, ZRANB2, ADNP, PEPD, TLN1, PDIA5, GLS, ACOT9, GNAI2, RPS10, RPL11, ACAD9, CRELD2, DPM1, DCUN1D1, S100A13, POLR2H, SEC23B, MYO1E, RPL24, RPL31, DAB2, SIRT1, FHL2, EIF4G1, MESD, EPHX1, RANBP1, PAFAH1B3, WDR36, KATNAL2, MGST1, NUFIP2, EIF3I, HSP90AB1, FUS, SNRPB2, MYOF, PIR, CAPN1, PSAT1, PPP1R12A, RBM12B, SH3PXD2B, UQCRC1, SCARB1, INF2, CISD1, MRPL3, PHAX, CRTAP, FLNB, ACACA, ELP2, BANF1, PPP1CA, HSPA5, VTA1, KIF2A, ACTN4, TOMM22, MAP2K1, VDAC2, ASPH, SUPT16H, SFN, RDH11, ISG15, NNMT, UBTF, ABCF3, PPAN, HK2, PDCL3, SHCBP1, XPO7, HPD, RPL22, LARP4, VAPB, PSAP, SNRNP70, GLMN, NUDT9, IST1, RAD23B, CFL1, DIAPH1, RBBP4, TUBB3, RPL7A, FLII, TAGLN2, NUCB1, BIN1, CUTA, EPS8L2, ACO1, CELF1, PURA, RARS1, GSTO1, EFHD2, HAGH, RPL38, PPP3CA, SKIC8, NFIC, SARNP, NDUFS2, NDUFA7, UNC45A, TSLIG3A, SEC31A, HEATR3, NCAPG2, UBA2, USP14, NOLC1, HADH, AP3S1, ELP1, ECI1, DSG2, HMGB3, OGFOD1, GRN, BOLA2, HNRNPDL, DCTPP1, PRSS56, KIF23, MRPS7, PCBP1, TRMT112, SNRNP40, PMVK, SART3, UPF1, CHERP, NRAS, NAXE, NUP205, ADISSP, PUF60, RAVER1, COPA, SERPINB6, EPB41L2, UTP20, TMED9, RAD21, PELO, CMBL, ZC3H4, KDM1A, SPAG5, SMARCC2, SRSF7, IMMT, NUTF2, AIMP2, NAA15, CUL1, EIF4B, ARID2, TRIR, PFKL, NOSIP, RHEB, FLOT1, CARS1, KPNA4, VAPA, EDC4, CDKN2A, TBL1XR1, PPM1G, CHD1, TOP2A, TUBA1C, TRMT1, COPB1, DNAJB11, SCP2, SERPINB5, SPATS2, KTN1, AAR2, MMS19, COPS5, TBCA, EIF2B4, MRPS23, GTPBP4, PAPSS1, CDCA8, PSMA6, GLB1, PRIM2, ALDH18A1, SSB, TMEM214, GDA, DSP, NOC2L, MSH2, ARPC4, CAVIN1, YWHAZ, RPL3, NFKB2, EFTUD2, HELLS, NOL10, HGS, POLD3, HNRNPUL2, OXSR1, RPL13A, SLC25A3, MT-CO2, RPN1, EIF4E, ELAVL1, ALDOC, PDCD6IP, SLC35B2, FKBP4, AP2B1, ENSA, EIF3K, ELAC2, ADAR, CD44, DRG1, TPR, U2AF1, RPS27A, CACYBP, CKAP4, PTPN11, TIMM9, GET3, AQR, AGPS, MAPRE1, HBS1L, GTF2F2, OGDH, EIF2AK2, PDXK, SMC3, LARP4B, ADH5, SMS, CD55, HCCS, SLC7A5, GLRX, DDX47, KRT18, LGALS3BP, DAG1, UBE2C, EIF4G2, NACC1, WDR74, MAGOHB, EEF1G, FXR1, GFUS, FCHO2, OAS3, RPA3, THOC1, RUVBL1, PSMA3, HSPE1, RPS28, RAB5C, EFEMP1, CSNK2B, NOC4L, PHF6, CCT4, PRPF8, SRPRA, ATP2B1, ERO1A, SELENBP1, DERA, SUMO2, MRRF, ZNF638, PRPSAP1, POLDIP3, PDAP1, SRSF11, MRPL45, PMM2, EIF4A3, OXCT1, TPD52, ACP1, RPS19, AKR1B1, NACA, MSH6, RPS13, TRIP13, CHCHD3, TMED2, CDC42, GPD1L, RPL37A, ARHGDIA, GNPDA1, GMPPA, PRDX3, MRPL49, CTR9, ELOC, DUSP3, CSTF1, SERPINB1, IARS2, SRPK2, CD63, RPL14, ISOC1, RPL9, GMPS, RHOA, EIF5, PHB1, PRDX1, TCERG1, TJP1, IGBP1, WDR43, BROX, RIF1, GOT2, COX4I1, CHD4, BAG1, YWHAB, TECR, KRR1, MTPN, STMN2, PSMD4, YKT6, FAM107B, CIAO1, EIF5B, SAP30BP, ACO2, ENOPH1, UTP15, ATP2A2, VPS26A, FSCN1, KYNU, TPM3, PSMC1, RAN, WDHD1, GEMIN5, DHRS4, PPME1, NOP10, EWSR1, EHD2, UBE2S, EIF3A, LRPAP1, PFKM, MYH10, TFRC, DBR1, RTRAF, ANKRD17, PSMD8, PFDN2, LRCH3, DDX27, DAP3, RPL23A, PHB2, HEXIM1, NHP2, SRI, SPART, LDHA, LGALS3, CMPK1, ECH1, POLA1, COPG1, HSPA4L, ITGB1, PGM1, SART1, GLRX3, WRNIP1, IPO4, UFD1, APMAP, SUPV3L1, EHD1, PAPSS2, PALLD, CAMK2G, PNPT1, COASY, RHOG, PRKACB, ABCF1, WDR12, CNPY2, WLS, AIP, ACTR2, CCT7, UTS2, RPS2, NDUFAB1, PFN1, BAG3, HARS1, CHCHD4, SEC24D, UCHL5, PELP1, DHX30, DYNC1H1, PRPSAP2, PYGB, SMC4, CSNK2A2, MCM3, SRPRB, LMO7, PODXL, RPS18, DCPH1, NDUFA5, INTS3, FKBP3, PC, CALU, FKBP2, RPS20, PPIB, LMAN1, CDC123, HNRNPUL1, RTF1, NIBAN2, PPP2R2A, CUL3, XPNPEP1, GART, PSMD9, GANAB, PGD, SNRPD1, TPD52L2, ATP1B3, GNPNAT1, RPS24, CD109, GATD3, ADRM1, PRPF3, PSMC5, DCTN1, TUBB6, RPS3, TMEM263, NANS, CLIC1, SNRPC, SUCLG2, CSNK1A1, DST, SMARCC1, SF3B1, USP39, PLOD3, SEC63, COPS4, M6PR, G6PD, DIABLO, KIF11, RPL32, ABCE1, COPE, BAZ1B, UTP4, SEC61A1, NDUFAF2, P3H1, MRPL38, PRDX6, SMNDC1, GMPPB, PYCR1, SKIC3, DHCR24, SF3A3, PABPN1, EIF3E, RPL4, YWHAE, RPL7, CCDC47, PSIP1, TUBB8, HDGF, UBE2T, COMMD3, MAP2K2, NDUFV2, AURKA, VPS29, SNRNP200, UCK2, TRNT1, BCAP31, PGK1, CFAP298, ARL1, PPIF, SNRPA1, GRWD1, MRE11, EBNA1BP2, TUBA4A, MRPL12, BYSL, NOP58, PCMT1, CCN1, UBA1, USO1, COX6B1, DDX46, ZNF622, DNM1L, CLIC4, OAT, CCDC86, PAFAH1B1, NUDT2, SHMT1, CBX5, ACAT1, PRPF6, ACTG1, CPSF1, NCKAP1, METAP2, UBLCP1, ACTR1A, DIS3, RNASEH2A, RO60, RNF40, RANBP9, RIC8A, EIF2A, EIF6, PEBP1, GLOD4, GNL3, CYFIP1, MRPL15, HNRNPH1, BOP1, ATP5ME, NDUFB4, RPL18, AGL, PDIA4, ANXA11, RAB14, PLK1, LAS1L, NOL11, PLA2G4A, DDX18, SNX1, GOLGA2, CD2AP, NRDC, WDR82, CTNNBL1, SRSF9, TCEAL4, CAP1, NIF3L1, MYH9, RSU1, APEH, NT5DC1, DDX39A, MYPN, PGP, PAWR, RPL7L1, CUL2, TK1, NUDC, LANCL1, IQGAP1, SMAD2, NUP37, COX7A2, PCYT2, TSFM, OTUB1, UBFD1, THRAP3, CPT1A, NUCLEOLIN, SH3GLB2, LMNB2, RBM27, NUP107, GFM1, NPLOC4, SIN3A, CORO1C, NDUFB10, YARS1, YWHAG, ANXA3, RHOC, CAPRIN1, EIF4A2, PFAS, STK26, PSMD3, SLC25A10, TXNDC17, EGFR, ATP5PB, QRICH1, SFXN1, CRK, FARSB, RPS25, MRI1, HINT2, RAB7A, JPT1, CARMIL1, HNRNPU, UQCRH, BLVRB, NIFK, UBA6, HSPD1, NUSAP1, BCLAF1, GCLM, RPL15, HNRNPH3, NUP133, CCDC124, CUL4A, PGM2, TM9SF3, TIMM50, RPS6KA1, EPS15L1, RPL5, NARS1, PDCD4, RPL36A, PPP2R5D, TOMM40, HINT1, HSPA9, MYO18A, HGH1, GOT1, HERC4, RPS12, UTP18, ITPA, LRRFIP1, SRSF10, CLTC, WARS1, VARS1, PLAA, NAP1L4, MRTO4, RPS14, PGLS, DNMT1, MRPL17, ARF1, UBE2G2, CAND1, TPMT, COPS6, GATAD2A, SNRPA, GALE, CTSD, OGT, SPRYD4, PRKCSH, MAT2A, PCNP, LSG1, MRPL14, RECQL, ATP5PF, TFG, DDX5, GNS, ETFA, NUP62, ISOC2, ERLEC1, RAB8A, LANCL2, ARPC1B, PSMD5, SYNCRIP, PUS7, SRP68, MTAP, NDUFS8, RPL36, TRMT6, NAPRT, TXNRD2, WDR1, KPNB1, SGTA, PFKP, TCP1, LACTB2, RTCA, ZNF326, COLGALT1, DBNL, GAPDH, HSPH1, CNN2, EIF4A1, OPA1, NHLRC2, CAPZA2, NDUFB5, BRIX1, AHCYL1, PIN1, USP10, RTCB, EXOSC1, TOR1AIP1, PAICS, GCSH, HSPA8, WDR5, LTA4H, IVD, PSMA1, NPM1, APRT, SNRPG, GORASP2, TSNAX, CPA4, DBI, CLPP, RPL28, PDCD10, SNX12, GTF3C4, AKT1S1, MTCH2, HCFC1, CUTC, CKB, UBXN7, BPNT1, IL18, SEC22B, CSPG4, PSMD6, POLR1C, SERPINH1, DYNLL1, SUCLA2, G3BP2, EIF3D, SOAT1, MACROH2A1, POLR1G, PDHB, NADK2, CCAR1, ATP5PD, PREP, COX5A, HLTF, ME2, SRP54, GLG1, PRKCI, LRRC59, CPOX, RRP9, ERGIC1, MEPCE, HNRNPM, AP2A1, FUBP1, TRIM25, CTNND1, CLIP1, TRIP6, CNP, RPS9, GPATCH4, SEH1L, AMPD2, PTGES3, PCK2, VKORC1, PPIH, TARS1, GSR, PSMG1, TWF2, PHPT1, SOD2, SAFB, ATP6V1C1, IPO11, HIBADH, ACBD3, PYGL, CAD, TRAP1, PSMD1, SMARCA5, THOC3, AARS2, RRP1, PSMB2, RCN1, CDC37, TACC2, GIPC1, DNAAF5, WDR70, CIAPIN1, RRS1, RPL30, RPS8, GALNT2, RACGAP1, COA6, SERBP1, PSMD2, AP3M1, SNRPE, DRG2, NEU4, GPS1, ACOT13, SRSF6, DBN1, RUVBL2, COPS3, CEBPZ, CS, UGDH, NOP56, CALR, ANP32B, RPS16, ALYREF, AP2M1, NDUFA8, GRB2, ETF1, GATAD2B, HLA-A, TNPO3, TYMS, JUP, HSPA14, SET, TFAM, VIM, TOP2B, RPP30, ZC3H14, AARSD1, TWF1, PGAM1, PSMD14, RAB18, PARK7, BLVRA, CORO1B, ATP5F1A, GPD2, SRPK1, SNX2, UBA5, DNAJC3, PRPF38B, MTA2, VAT1, TPM1, PSMA2, PRPF4, AHCY, PITRM1, SWAP70, ALDH7A1, PSMG4, NIP7, SRSF2, MSN, SUB1, MRPS22, LARP1, BLMH, CCT3, PSMD11, SLC1A5, KIF2C, STAM, NOB1, RABGGTA, RBM14, DCTN2, TTC4, PPP1CB, RPS23, XRN2, SON, ASNS, RNPEP, TPP1, SF3A2, TEX10, SLIRP, NME2, ABCG2, NUDT5, PUS1, ERP44, AP1M1, USP7, OSBP, PPIA, SUMO1, AURKB, UTP14A, CBX3, PICALM, GABARAPL2, SCRIB, RPS11, NQO2, UCHL3, PFDN1, UBE2V1, NXF1, SLC25A13, UAP1, MRPL19, ALDOA, RPS15A, CTSC, PCID2, NMT1, ZNF207, DOCK7, ESD, CKAP5, NAA50, GMPR2, EZR, SFPQ, KPNA2, DDX23, GBE1, PAIP1, PBK, DIP2B, GTF3C5, COXFA4, DNAJB1, CTPS2, MTREX, MCM4, MDH2, TALDO1, HNRNPF, SF1, CALM1, HPRT1, PHF5A, MTDH, EIF2S2, NAE1, CDK5, ATP1A1, GCDH, SCYL1, TUBB4B, PSME3, SPTBN1, NUP160, GRSF1, POP1, DNAJB4, RPS6, ADPGK, RIDA, GDI1, IGF2R, GYG1, RAD50, ATP5PO, CHORDC1, SNCG, DFFA, PTGR1, LMNA, UROD, GPKOW, S100A11, TBC1D15, GMDS, LMAN2, VPS35, NDUFS1, PARVA, RBM15, DCTN4, ALDH9A1, SRP14, NDUFA9, MOV10, PPP6R3, NMD3, VCP, OSTF1, SMARCA4, NKRF, PABPC4, SMARCE1, TBCB, CPSF6, CCT2, RPL27A, XRCC6, EIF3M, LPP, RRBP1, PGAM5, MCCC2, PHGDH, PDLIM1, SNRPD3, ATP5MG, MCTS1, UBE2N, TUBGCP3, DNAJC2, CAPZB, SLC30A1, LSM1, NASP, PTBP1, IDE, EEA1, RBM10, RDX, RCC2, SNRPD2, NUP214, PRMT7, UQCRC2, NONO, ATP5F1D, SEC13, LGALS1, ERH, NSFL1C, USP5, UBE2K, P4HB, PDIA3, LARS1, DKC1, ILK, SF3B2, RPL29, ZC3H18, NUP98, SKIC2, S100A10, RPA1, CDA, DNAJA2, PCNA, RPLP1, CENPV, HNRNPL, UBE2V2, COPS8, TRMT10C, YWHAH, ARL2, CTTN, SRRT, GNAI3, ERAP1, UPF3B, GNL3L, CHMP4B, NAMPT, LONP1, ECI2, DNM2, RSL1D1, DDX39B, HAT1, ADI1, GTPBP10, SLC25A11, GUK1, GNE, FTSJ3, CNOT12, RAB3GAP1, FKBP8, PDS5A, COPZ1, VCL, PKN2, SH3GLB1, IMPA1, NNT, RAP2C, EMD, PRRC2C, DDX17, PGM3, TIPRL, APEX1, MIX23, HNRNPAB, SRP72, DHX36, PDCD6, ANXA5, GLO1, BTF3, AK1, QTRT2, EIF3F, NT5C2, SDF2L1, CANX, CCT8, TAOK3, ACOX1, UBR4, DARS1, CISD2, TIMM44, ALDH16A1, PPA1, MYO1C, FH, RPL8, HSD17B4, METAP1, KIFC1, TRA2A, ATL3, GNL2, RACK1, PRKDC, HACL1, REXO2, ELOB, COPB2, LIG1, LRPPRC, FANCD2, ICAM1, URB1, UQCRB, PDCD5, SLC16A3, PSMC6, ANXA6, PLOD1, AP1B1, ARIH1, ZMPSTE24, MYL6, DBT, DPP3, UBQLN1, COA7, RAB1A, NELFB, PRDX4, ATP6V0D1, DHX16, PDXDC1, IDI1, ETFB, RPL34, TTC9C, BCCIP, PRPS1, HSDL2, TRIP10, SAR1A, NHERF1, BAG6, SLC25A5, ADK, XPOT, MYG1, KPNA1, DSTN, DNAJC9, SPR, CHRAC1, ADSL, PPP1R7, GBF1, TXNDC5, NAPG, GGCT, KPNA6, HERC2, UFC1, TMOD3, YWHAQ, FASN, AARS1, MRPL24, RAB1B, POLRMT, NUCB2, SRP9, LAMP1, MCM2, BCAS2, NFIA, CDK1, EML2, ABCD3, TIMCC, HTATSF1, RABGGTB, RPSA, PYCR3, PSMB6, COPG2, TOMM70, SF3B5, ECPAS, ALDH1B1, PCBP2, PREPL, AFG3L2, IMPDH2, RPL6, ECHS1, PPP1R10, RBM8A, UBE2O, GTF3C3, RPS15, COPS2, NVL, CLINT1, MED15, CTNNA1, RBM26, ACTN1, HP1BP3, MYDGF, STRAP, GOLGB1, RAP1B, PRP4K, CDC73, NDUFA2, ARF4, SPCS3, RBM42, TAF15, ATOX1, MORF4L2, ABHD14B, TMED7, STRBP, DNAJC7, DNPH1, HSPBP1, CKMT1A, LSM4, NDUFV1, PPIL1, FAM50A, AP1G1, AGFG1, CENPF, S100A4, SDHB, PSMA7, MRPL44, PSME2, CIAO2B, MYBBP1A, PACS1, GCLC, CAPG, RPL27, THOC5, SH3GL1, LYPLA1, PPP6R1, LTV1, MRPS25, BSG, ACADVL, NUDCD1, RRP12, IPO7, IDH2, IMPDH1, SEPHS1, UHRF1, BAG2, MPG, AIFM1, DUT, SCFD1, HNRNPA0, PARP1, KIFBP, UBE2H, CLASP2, SF3A1, AFG2B, PA2G4, CAT, DLD, HNRNPD, EEF2, NENF, NCBP1, ACTL8, UBAP2L, CBS, PRKAG1, EEF1B2, TXNL1, AK2, UBE2I, EIF3H, ILF2, CLASP1, TKT, PSMB3, FOCAD, COTL1, CRKL, CRYZ, DNAJC8, ABCF2, GPI, TKFC, EPRS1, FBL, DMD, LSM2, SCYL2, GSPT1, C12orf57, AKR7A2, FTO, DHX9, ARL6IP5, ACSL4, PAK2, SUPT6H, NAPA, CTPS1, CDYL, ACAT2, RPA2, VASP, TPP2, SYPL1, LZTFL1, KIF20A, ARPC2, CDC23, BUB3, PMPCA, C1QBP, TOP1, RPL26, PSPH, EXOSC10, ATP6V1A, OGA, HMGN1, EIF4H, SRRM2, OLA1, ACOT7, GYS1, ENAH, SPTAN1, SDCBP, SCAMP1, TIAL1, RFC3, PMPCB, BZW2, SSBP1, PRMT1, RBM17, PRMT3, SLC4A1AP, NAT10, VPS4A, GAPVD1, XRCC5, TP53BP1, IPO5, CSDE1, RPN2, NDUFB11, PDHA1, MCM5, RAE1, ARFGAP1, APPL1, SNW1, CLUH, GAMT, PPP2R1B, GALK1, UFM1, TUFM, PYCR2, ACAA1, UGP2, ATIC, SRRM1, PRDX2, YBX3, TBL3, SYAP1, LMNB1, RPS21, XPO1, ANAPC7, DDX1, SNX9, AP3B1, TXNDC12, NTMT1, DCXR, CDK2, FDPS, DDOST, FKBP10, SMC1A, NAA10, GPX8, TIMP1, TRIM28, HMGB2, SSR1, HSPB1, KYAT3, PPAT, MTHFD1, SLK, PSMB4, WDR6, TIMM13, KHDRBS1, PRKAR1A, MCAM, DYNC1LI1, RBM39, KHSRP, TNPO2, BUD31, RBM25, CPNE3, NELFA, DDX21, TXNDC9, PSMB7, KARS1, GSK3A, ARCN1, ATP6V0A1, RPS29, RNF213, TMX1, SCARB2, XPO5, IGF2BP3, EEF1E1, KIF5B, MRPS9, MYO1B, INTS13, SERPINI1, CFL2, FXR2, TBCD, SUCLG1, TXLNA, ERC1, RPS3A, PSMC3, PDLIM5, DRAP1, ARPC3, SEC23A, SRSF1, BNIP2, RANBP2, SMU1, EMC1, RNH1, PGRMC1, RPL23, TRIM33, CPS1, GRPEL1, PSMB5, RTTN, RBMX, ANP32A, SKP1, SND1, IER3IP1, ESYT1, AAAS, GCN1, CSTF2, RAB3GAP2, CDV3, RING1, ARHGEF1, TERF2IP, NDUFA6, NCAPH, CYB5R1, PSMC2, DIMT1, SLC2A1, ECT2, NDUFV3, TTC27, ARPC5L, NCAPD2, DLG1, TF, STOM, AHNAK, ATP1B1, RCN2, BPTF, GOLGA3, NSUN2, FAM120A, SSR4, THOC7, CCT5, TTN, G3BP1, WDR77, TSN, PLCB3, FKBP5, DYNC1I2, APOBEC3C, PNN, SRSF3, DLST, U2SURP, DUSP12, MEMO1, PLRG1, PSMB1, TRA2B, HYOU1, TPM4, NAP1L1, ANXA1, DDX20, NUP93, ATRX, IGFBP7, WDR18, CCNB1, TOR1AIP2, NCK1, SMC2, HNRNPA3, PLIN3, ACTL6A, RPL18A, HDAC1, ERP29, MRPL1, PWP2, NUP188, NUDT21, PRRC2A, BAIAP2L1, ACIN1, FANCI, ZFR, PPA2, DHFR, CD81, CLPX, BASP1, PRDX5, ZC3H11A, NPEPPS, GNB2, ROCK2, THOC2, CYCS, GRHPR, PLXNB2, SUGP2, NUP50, CNDP2, ARL3, RANBP3, NOP2, H1-10, DPH5, ANP32E, FAH, ACTR3, S100P, CSTB, MDH1, RPS7, ANXA7, TJP2, MRPS17, NSF, PYM1, MACF1, VDAC1, EPPK1, HDHD5, USP9X, KLC1, SLC38A2, DHPS, MCMBP, NFKB1, GTF2I, MARCKS, MCAT, DTYMK, STK24, PAF1, PPP2R1A, LRRC47, SHTN1, MIF, THOP1, SORD, MAGED2, NFS1, RAD23A, GSTK1, TTLL12, IWS1, SNU13, SNX3, ATP5F1C, SAFB2, RPTOR, RNF20, SAP18, PDS5B, LUC7L3, RTN3, UMPS, ATG3, PRKAR2A, YBX1, ITGAV, EML4, FKBP15, AIMP1, PSMA4, PLEC, NCEH1, RPL35, PKM, MSI2, RPP40, PPP5C, PITPNB, ACLY, RPLP2, NCOR1, YME1L1, BCAT2, CALD1, UBE2L3, PEF1, DNAJA1, LASP1, SH2D4A, PDHX, CTBP1, VBP1, GEMIN4, RFC2, USP15, PSMD13, RPL17, PPIE, GOLPH3, FAU, SLC25A24, MON2, BID, POLR2E, RAB21, PUM3, CLPB, CYRIB, LIG3, EMG1, DDX6, NCAPG, NXN, CSE1L, RBM22, ARF5, TOE1, CLTB, AHSA1, SNX5, GDI2, ATP6V1B2, TMPO, DNTTIP2, STIP1, WDR44, IPO9, EED, CCT6A, MRPS27, MAPK1, HNRNPR, SRM, HDLBP, OVCA2, DENR, PTGES2, SF3B6, TXLNG, GNAS, NOL6, MAT2B, CSRP1, MTHFD1L, TOMM34, NUP210, NLN, LIMA1, PSMC4, MCM6, CDO1, CAST, ACSL3, DHX29, MOGS, RPL13, SCAMP3, PRC1, SMCHD1, TMED10, CD59, COMT, PALMD, HTATIP2, B2M, NUMA1, EDC3, VDAC3, ANLN, BTF3L4, CAPNS1, TTC1, PRPF40A, TNPO1, ESYT2, EIF2B2, NUP85, RPL10A, PRIM1, RBBP7, ME1, HSPA4, IARS1, STOML2, SYMPK, HADHA, ENO1, MISP, AKR1A1, SHMT2, LYAR, ILF3, SCO1, STUB1, DHX15, AP2A2, PTRH2, MRPS34, DLAT, EIF3J, IRF2BP2, GAR1, NUP155, SDHA, DNAJC13, WBP11, IK, ATXN2L, NAA25, FASTKD4, DDB1, FNBP1L

Column: elife-59885-fig3-data1.xlsx-Figure_3_Half_Live_Data-Unnamed_0
Caption: course. With this approach over 5600 proteins were identified, with 3748 being reliably quantitated (**Figure 3—source data 1**)  Fractionated total proteome data and clustering analysis of mitotic exit triggered using CDK inhibtion
Genes (112): TAF9, GMNN, NUSAP1, UBE2S, PRPSAP1, PLK1, TK1, DCP1A, MCM4, RNPS1, LYAR, CCNB1, CDC20, KPNB1, HMMR, CKAP5, TOMM70, TOP1, QRICH1, SPAG5, SYNCRIP, ANLN, CDK1, CKAP2, ANP32E, SGO1, PRKAR1A, TNPO1, TLE3, MRPS2, NCAPD2, GSPT1, G3BP1, DTYMK, TOP2A, PTPN9, SEPHS1, PLIN3, ANTXR1, PPP3CA, DLGAP5, SMARCB1, FXR1, CBX5, TPX2, CDC42, TUBA4A, BUB1, KIF5B, CNN2, TUBB4B, NPM1, TIMP1, AURKA, VANGL1, TRMT2A, PIMREG, YWHAH, CENPF, DNAJB6, SMARCD1, SFPQ, SCAMP1, RHEB, KPNA2, UBE2C, MRPL19, ESPL1, RAD21, PAK1IP1, NUP35, BUB1B, LARP1, DKC1, AGFG1, BIRC5, SLC39A10, ILF2, NCOA5, CRK, GNB1, PRC1, DCTN6, TSN, VCL, CDK7, GLS, CHEK2, CDC5L, YY1, CKS1B, BUB3, NDC80, KIF11, AURKB, CBX3, CKS2, RAN, PPFIA1, ATL2, ITPR1, CDCA8, RNF114, SRSF3, TACC3, PTMS, DR1, GTSE1, HMGB3, KIF23, KIF22, WIPF2

Column: elife-59885-fig3-data1.xlsx-Figure_3_Venn_Diagram-Protein
Genes (222): MCL1, SEPHS1, RAN, CDKN3, TK1, IDI2, UNC5CL, CDK1, FXR1, SLC39A10, GPSM2, POM121, LRRC17, CDCA2, CDC42, FABP1, TRMT2A, HMGN3, PTMS, AGPAT3, BIRC2, PFKFB3, KIF11, SCAMP1, ADGRG6, TLE3, CKS1B, NCAPD2, CDKN1A, PIF1, RAD21, RNF114, ILF2, NEIL3, AGFG1, KPNA2, TSC22D1, SGO2, HMGB3, BTBD3, GSPT1, KRAS, CKAP2L, GSE1, CCNB1, TAF9, SFPQ, G3BP1, YWHAH, TUBB4B, CENPA, PAK1IP1, TOB2, DNAJB6, SAPCD2, ID2, MCM4, CIP2A, INSM1, UNC45A, PRC1, NUSAP1, KIF23, PTPN11, CYTH3, CKS2, CRK, ZNF587, PRKAR1A, SGK1, TOP1, FOXK2, CHEK2, CDC6, BIRC5, UBE2D3, HIF1A, NPM1, C4B, DR1, ESPL1, CDC5L, TSKU, SS18, CDCA3, SMARCB1, BUB1, CDCA5, BUB3, G2E3, NCOA5, AMD1, NFATC3, CBX3, NUF2, MAPK13, DCTN6, CDC20, ANP32E, LRIF1, VCAM1, ZC3HC1, YY1, NEK2, KPNB1, ENTREP3, RUMY2, CENPF, CCDC90B, SLC44A2, AURKB, MDM2, PTPN9, CCNF, ZNF281, AURKA, DLGAP5, LARP1, HJURP, ZPBP, GTSE1, SKP2, TUBA3C, SYNCRIP, PTTG1, BARD1, CDT1, BORA, MRPL19, ARHGEF39, KIF5B, TRIM59, CENPE, RAB3A, TROAP, CDK7, FOXM1, ITPR1, SMARCD1, MRPS2, GAS2L3, NLRP2, QRICH1, DCP1A, PPP3CA, LYAR, ZCCHC10, WDR83OS, GNB1, WIPF2, AFDN, PLK2, NDE1, RHEB, CCNB2, LTBP3, CBX5, DKC1, TOP2A, CCNA2, TUBB1, CKAP5, GMNN, CIC, GPNMB, DEPDC1, UBE2S, CNN2, CDH1, DTYMK, TTK, PIMREG, VANGL1, HSF2, PSEN1, TACC3, TPX2, NINL, RNPS1, ATL2, PRPSAP1, PPFIA1, RAD51C, NCS1, NDC80, SPAG5, CDCA8, VCL, SACK1D, TNPO1, KDM4A, BUB1B, SRSF3, PLIN3, GLS, TUBA4A, NUP35, PLK1, NCAPH, OPN3, KIF20B, AOC2, TFPI2, CKAP2, HMMR, ANLN, MAPK8, CDR2, TICAM2, KMT5A, TSN, CLSPN, TUBB2A, MELK, ZNFX1, DEPDC1B, FKBP1A, ANTXR1, TIMP1, TOMM70, UBE2C, ASXL1

Column: elife-59885-fig3-data1.xlsx-Figure_3_Venn_Diagram-Alternative_Name
Genes (13): KIF11, CKS1B, BUB1B, KIF22, MAPK8, KIF23, TRIB3, DTYMK, GTSE1, NDC80, UBE2F, DLGAP5, G2E3

Column: elife-59885-fig7-data1.xlsx-siCon_vs_1CAC_Clustering_Output-Gene_names
Caption: time and no clusters were found to have a half-life >50% different from control (**Figure 7—source data 1**)  Phospho-proteome data and clustering analysis of mitotic exit triggered using CDK inhibtion under either control or PP1 depleted conditions
Genes (1366): LIMA1, SYNM, ARL6IP6, BASP1, SETDB1, KTN1, MIS18BP1, WASHC2C, PRR14L, PIN1, NSFL1C, RASAL2, MAP7, ADAR, MAD1L1, ECT2, SPTBN1, RMP64, CEP43, PHKA2, TPX2, MAP3K20, MAP2K3, ESYT2, PAXX, ZNF217, MEF2D, ZYX, SEC31A, DCTN2, RB1, AGGF1, NFKBIE, SOD1, MACIR, ICAM1, HOOK1, SORT1, RPS20, RACGAP1, ARHGEF12, ANKRD13C, PRR12, TAF7, NIPBL, CHD3, FBXW9, NCAPH, MYPN, TANC2, GATAD2B, PI4KB, HIVEP1, MYO18A, FASN, TMEM41B, ATN1, PTPN12, ITPRID2, SIRT1, USP36, ZCCHC7, HDLBP, MBD2, COMMD10, CEP76, CAP1, RRBP1, LRRFIP1, CD44, RBM7, PPP2R5D, ZEB1, NUMB, AKAP13, NOP58, ITPR3, RRM2, MISP, ASPSCR1, WDR70, ANKZF1, ACAP2, TARS1, NCOA3, NIBAN2, PARP4, HNRNPUL2, EIF2S2, SART3, SCYL2, AKAP8L, TRIOBP, LIMCH1, PHF14, CASK, NFX1, NUP107, VCL, UFD1, KIAA1671, OCIAD1, DDA1, HECTD1, L1CAM, HNRNPD, BTAF1, AHCTF1, ARHGEF2, DIAPH3, MTMR12, USP16, TERF2IP, KLC2, THRAP3, PRPF38A, TBCC, MAP1S, CFL1, DUS3L, DDX39A, GPCPD1, PHF3, FTSJ3, TMF1, MYO9B, NCK1, GTF3C1, PRKAR2A, TMPO, MTBP, SRGAP1, ARHGAP32, IVNS1ABP, AGFG1, TMEM209, PRKAA2, KPNA2, CDC26, SLC6A9, NBN, ARFGAP3, OSBPL8, MBOAT7, MRGBP, BCLAF1, UBE2J1, KDM5C, IMPDH2, FRYL, CPNE3, UHRF1, CDK5RAP2, CLCC1, PPIA, SERBP1, WDR43, ARK2N, MICAL3, EIF3E, NAA30, SLU7, LMNA, U2SURP, NEMF, UBR5, PGRMC2, RFC1, RPL29, TCOF1, STIP1, TRAFD1, RACK1, UTP11, ITSN2, PHLPP1, CLIP1, C1orf52, APC, PRMT2IP, CETN2, PLS3, ZFYVE19, SLC35F6, ERBIN, EME1, TSNAX, BSG, LTBR, C12orf43, HGH1, PDAP1, SLC30A1, PRCC, SMARCA4, HIRIP3, LRWD1, NEXN, POLR1G, EIF4G3, SLAIN2, SON, CAVIN1, LARP1, VAV2, NOL8, FOSL2, PBRM1, UBE2S, USP5, VPS50, CLUH, CAMSAP3, PYM1, HAUS6, TMEM245, SPIN1, NAP1L1, CEP55, RPUSD2, PSIP1, SCAMP1, EIF3H, VAPB, MPHOSPH8, HSPB8, RPTOR, NUP214, CD2BP2, NUP50, PTK2, NFYA, LIFR, PCYT1A, PELP1, DCUN1D5, EHBP1L1, RERE, FARP1, TIMELESS, KNL1, REPIN1, HTT, TRIM28, CDK16, TWF1, RNF214, CIZ1, RBM8A, MGRN1, JUN, VPS37A, HMMR, SLC2A1, SORBS1, SORBS2, PUS3, JPT1, UMPS, C2CD3, POP1, PLEC, TTC7A, INCENP, MYH10, SQSTM1, WDHD1, ERCC6L, ZNF592, FKBP15, KIF18B, SAMD1, NCBP1, RALY, SNW1, SRFBP1, RNF31, MTMR14, MITF, GCC2, NIFK, KMT2A, LRRC41, GAPVD1, LATS2, PRKCA, ZNF639, TAF3, PALMD, XRCC6, UBE2O, SCAF1, ALKBH5, GLG1, SETD1A, MCPH1, PHF8, ARHGAP21, LMO7, TOE1, NCAPD2, SLC16A1, HMGA1, SYNE2, MORC3, EIF2A, HLA-C, CAPG, RCC1, MED1, WDR62, NUMA1, GTSE1, HOXC10, SEC16A, ZFC3H1, NUP153, REEP3, TAB1, MADD, NOSIP, TAF15, WNK1, KMT2C, BBX, LASP1, MYG1, PABIR1, PTPN2, CBX8, PDLIM1, EIF4EBP1, SLC9A1, CARMIL1, HEATR5B, ESF1, DOCK7, EPS15, TAF9, BPTF, ZMYM3, CDK11B, POLD3, SENP3, USP47, PARP1, NUP160, LMNB1, LIG3, CREB3L2, ZNF638, NVL, CRYBG3, RBM25, GPKOW, DFFA, GOLGB1, EYA4, TRIO, FKBP1A, ARID1B, PAPOLA, DSG2, PKN2, NDC1, HMGCS1, TCEA1, STT3B, TRIM33, SRRM1, NCAPH2, DDB2, DNAJC21, KIF21A, CDT1, SMC4, KDM2A, CAP2, PHF6, ARHGAP19, GPATCH8, KRT18, PPP1R10, ABL2, ZNF326, TCEAL4, SMARCAL1, SASS6, EXOSC10, LAS1L, SETD2, DNTTIP2, BABAM1, SF3B2, ARHGEF18, SELENOS, PRRC2B, NPM1, ZZEF1, UTP3, SMN1, KPNB1, MYBBP1A, PIEZO1, CDK1, EIF2B4, KIF2C, HIP1, OSBPL3, BRD8, SMG8, CXCR4, NUP58, BCL2L13, HSPA4, RLF, DKC1, LIN54, RRP8, CCDC186, NUFIP2, ZC3HAV1, FOXO1, NASP, NONO, RBM15, SNRPD2, RALGAPA1, CASP2, PLA2G4A, ZNF384, OGFR, CSTF2, HEXIM2, PCBP1, EDC3, SNAP23, BAIAP2, SENP6, AFF4, KIF20A, FOXK1, VRK2, HUWE1, PTPN1, ZCCHC17, MTA1, CASC3, TSSC4, RNF113A, ANAPC1, ENAH, MARK3, ZNF280C, PPP1R2, ANKHD1, KIF13A, EBAG9, RAI1, CAV2, STIM1, EIF4ENIF1, PPFIA1, MACROH2A1, DOT1L, DAXX, TP53BP1, NOP56, PXDC1, EIF3J, COPS3, MOSPD2, CUEDC2, TMCO1, CRTC2, HELLS, RGS3, SLC7A5, ABLIM1, NAA15, EIF4G1, PRIM2, SF1, MAP7D1, ARID2, GLCCI1, MPLKIP, YTHDF1, LRBA, TJP2, TNS3, EIF3F, RBBP6, COIL, NFXL1, RPA1, G3BP1, EIF1AD, RPS27, PFKP, LYSMD1, DCP1A, GORASP2, RAD51AP1, SVIL, ZFR, MACF1, DCP2, RAB3IL1, ELP1, GOLGA4, SRSF2, EPPK1, RAB11FIP5, LSM14B, SURF6, MON2, UBAP2, USP28, KMT2B, DDX50, SLC4A1AP, RPL12, IFIT3, RYBP, MARCKS, SLC3A2, CDCA3, EYA3, RBM39, CDC42EP4, BUB1B, ARHGAP1, SLC25A46, TUBA4A, HSPBP1, PTS, ATF1, NOP14, CCNK, CRTC3, PPP1CB, BACC1, HSPH1, MOCS2, C9orf40, ARFGAP1, BUB1, SYNJ1, TACC2, ORC3, CREBBP, RPRD1B, SIN3B, WDR26, TOPORS, RIOK2, BCOR, HERC2, R3HDM1, RBM12B, TOM1L1, KHSRP, NUP88, CTTNBP2NL, MYH9, DPM1, ZC2HC1A, PBXIP1, RSL1D1, CNOT2, NRF1, TTC33, SURF2, KAT8, KLC1, TAF10, EIF4B, RTF1, DDX5, PA2G4, TTF2, PRRC2C, CEP170, GAPDH, SHARPIN, RAVER1, TTK, MFAP1, DICER1, HSPD1, EP300, NELFE, PGM1, FOXO3, NR2C2, UNG, PABIR2, KMT2D, MCM3, VCPIP1, RRP1B, HEATR3, NFAT5, SF3A1, LYAR, FBXO9, DYNC1H1, ZKSCAN1, SRRM2, CDV3, EHD4, QSER1, FOXK2, TCERG1, CEP97, FUBP1, PAPOLG, UBR4, RIF1, MYO1C, NUP188, BRAF, KIF4A, DNAJA1, RCOR1, EZH2, PTBP1, PCM1, SCML2, RELB, SUPT5H, NUP35, NFATC2IP, RAB1A, CHD7, ATRIP, TLE3, ZNF687, WDR75, DDX39B, GPRC5A, CHD8, ANXA1, STRBP, MAP3K21, TICRR, SSB, BIN1, HADHA, RNH1, BOLA1, RBM14, DDX27, PRKAB1, MINK1, SMARCD2, PTPN9, PNN, SAFB2, SMNDC1, RANBP9, RBM17, RSF1, SKIC2, PIAS1, TEPSIN, FEN1, RPS2, UNC45A, BET1L, RBM4B, PALM, SKA3, PARD3, EPB41L2, ZC3H13, ESYT1, USP1, SRRT, SMTN, LPP, FLII, GNL3L, MAPRE1, MTCL1, RANBP2, NUDC, ANAPC2, ZCCHC8, SAP30BP, PPM1H, BOD1L1, YTHDC1, SLC35F2, MED12, EML4, AP3D1, GTF3C4, SPECC1, ZNHIT3, EPS15L1, EEF1B2, STMN1, ZNF106, PCNP, ASAP2, SSX2IP, HNRNPDL, ORC2, POLA2, MCM4, OGA, NELFA, EXOC4, AP3B1, SPAG7, HDAC1, FKBP5, BTF3, ARHGAP11A, ANKRD17, SIPA1L3, DTL, IRF2BP1, UTP20, VPS26A, AVEN, CEPT1, TRIM47, ZC3H8, RAI14, CALD1, BAZ1B, DHX32, RPL32, H1-5, NES, BRAP, PRRC2A, PCF11, SRF, GTPBP1, VIM, IRF2BPL, ATF7IP, TRIM29, TRIT1, MASTL, ATRX, ZMYND8, CTR9, PALS1, DLGAP5, IGF2R, SZRD1, SLC16A3, AKAP1, PEA15, CHORDC1, PAICS, TRIP11, SNRPA1, MIA3, RPRD2, UIMC1, RECQL, PTDSS2, DLG1, STUB1, MSH6, SH3PXD2A, CKAP2, BLZF1, CSRP1, DDI2, ZNF148, STAU2, OSBP, HNRNPUL1, DNM1L, GTF2E1, CCNH, ARHGAP5, SHTN1, CIP2A, ZFYVE9, TOP1, SMAD2, ASF1A, RAB30, BAG6, CTNND1, ACTL8, SACK1H, PYCR1, SCRIB, TRA2B, UPF2, ZFYVE16, CCDC6, RAB20, ANKLE2, CXADR, LIG1, ABCA7, NKAP, CENPF, FLVCR1, SORBS3, CPSF2, NMD3, NHSL3, POLD2, OSBPL11, MSL1, KPNA3, NCOA2, TLN1, DSN1, CHD4, DSP, PDLIM5, RBMX2, PBX2, PABPN1, RARS1, LSM14A, MAP4K4, HMCES, PGM3, ZNF318, SRGAP2, DMXL1, RHBDF2, WIZ, LARP4, RPS6, XRCC1, NCOA7, SLC39A10, SNRPC, MCAM, TCP1, ACTL6A, PHC3, STK3, RBM6, MSTO1, SIPA1, CDC5L, BNC2, GTF2F1, LPCAT2, ZC3HC1, DCTN1, DYNC1LI2, EGFR, INPPL1, ZC3H4, SMARCAD1, DNMBP, SLBP, TMX2, APIP, HJURP, CLASP1, NMT1, NRDC, DUT, CHAF1B, TAOK3, NMNAT1, TOP2B, NAT10, GTF2I, MPRIP, YWHAE, OSBPL10, TMEM131, APEH, SLX9, ANKS1A, GAS2L3, STX10, TRIM24, SUPT6H, NEDD1, MED26, DENND1A, CCAR1, CDK12, FNBP4, PPIP5K2, CAMSAP2, SUZ12, PKN1, GMPS, ARPC1B, HP1BP3, AHNAK, CNNM3, TP53BP2, EIF4G2, DDX46, LMNB2, NCAPD3, RAD18, ORC1, DHX29, RBM4, RPL27A, PDE4D, BCAR1, FAM76B, ANLN, CHMP2B, PGM5, RIOK1, TNRC6B, UBAP2L, SGPP1, SPATS2L, YY1, AFAP1, SPHK2, SRA1, SETX, SH3D19, NOC3L, NAA10, BLM, DNAJC1, WAPL, SUN1, HMGN1, NUDT9, HNRNPAB, CEP72, RAMAC, KDM3B, MTA3, EI24, USP24, FOXC1, NUSAP1, DIP2B, SPAG9, RNF40, NAF1, DENND5B, EDC4, SF3B3, BAIAP2L1, SPECC1L, ABI1, THOC2, CCDC43, MYCBP2, METAP2, SRPK1, ABCF1, GIGYF2, MTDH, SUV39H1, SNTB2, CUX1, ZNF609, NFKB2, WDR74, SFPQ, PAGR1, MTA2, POLA1, IRF2BP2, MKI67, SYNPO, ABL1, ILF3, PRKAR1B, PAK1IP1, HEBP2, ATF7, SAR1A, ZC3H11A, H1-10, OXSR1, TOR1AIP2, CYB5B, CHD1, DAB2, NHERF1, EHD1, SGO2, LUZP1, PARN, ZDHHC5, CCDC86, DDX21, NOLC1, VDAC1, POM121C, BCL9, TANC1, PRKCE, CLASP2, SKP2, GBF1, PPP6R2, CENPC, SPRTN, STRIP1, ADD3, DENND4C, ASAP1, PALM2AKAP2, COBL, VAT1, VIRMA, STAMBPL1, USP10, ZBTB21, SPAG5, PPA1, NOP2, MPHOSPH6, ZRANB2, PPM1G, MTM1, RPS3, MECP2, TAOK1, SPTAN1, ATXN1L, GPRC5C, C2CD5, FLYWCH2, WRAP53, GOLGA2, CCNL2, OTUD4, FOXP4, SF3B1, MLLT3, DIAPH1, ARPC5L, FERMT2, GOLGA3, SAP130, ITPR2, ATG9A, SUB1, STX16, CDK13, MPZL1, MAP4, LARP7, DBNL, SIN3A, PSMD1, ANAPC7, PHAX, BAG3, HPS5, THOC5, FOXA1, C19orf47, RBM5, UPF3B, KIAA1143, DNMT1, KNOP1, NSD2, CTDSPL2, DDX20, MEA1, AAK1, GATAD2A, WDR44, PCDH7, CAMSAP1, RPS3A, NUCLEOLIN, CC2D1A, NECTIN2, IL1RAP, DTX3L, PNPO, NCKAP5L, TAPT1, BRWD1, CDCA5, SNX2, USP8, HCFC1, PLK1, PEBP1, NKTR, LYN, PMS2, PIK3C2A, TSC2, DNAAF2, PPP1R18, GCN1, WAC, GTF3C3, CELF1, CHAMP1, GFPT1, MARK2, MID1, NCOR1, U2AF2, KIF11, PGM2, ERCC6, CNOT12, PACSIN3, CD83, WDCP, LARP4B, SND1, RRAS2, PCBP2, ASPM, PSRC1, EXOSC1, PPHLN1, EIF5B, PBK, EFHD2, ZC3H18, PCNT, NCAPG, NAV1, SLC4A2, RBMS2, PAXBP1, TOP2A, NSRP1, BCL9L, TOR1AIP1, STAM, SYNRG, BEGAIN, LGALSL, ATXN2L, LUC7L2, WRNIP1, FLNA, ASCC3, FBXO28, EHBP1, COPS8, FLNB, FKBP4, FHOD1, CHAF1A, YBX1, NEMP1, CEBPZ, PKP3, PPID, POLDIP3, F11R, NUP98, SCAF11, PHF2, TEAD3, NOPCHAP1, SET, SPEN, PDS5B, DPYSL2, TPR, PPFIBP1, PPP4R3A, RBBP7, DUS2, CCNB2, CDC27, SMG1, INTS9, CDCA2, TROAP, HTATSF1, TASOR, PRPF38B, ARGLU1, UBE2T, PUM1, BMS1, SLTM, MATR3, LEO1, BRD2, PDLIM7, NUP93, JMY, KLC4, SYAP1, ADNP, MTMR1, DGCR8, SRSF11, RBM45, NUCKS1, ADD1, PODXL2, METTL2B, YRDC, HNRNPA3, PXN, TPD52L2, ACIN1, PPP1CA, MCRIP2, DYNC1I2, PATJ, KIF23, RPL17, ROR2, MRTFA, TACC3, YAP1, RAF1, PSMA1, PACS1, NDE1, DMAP1, PHACTR4, CIAPIN1, NSUN2, CAST, GRAMD1B, TCF12, MICALL1, ARHGAP4, PLEKHA1, ZNF629, EEF1D, PEX19, PUF60, HDGF, NAV2, DDX3X, PRC1, TJAP1, ZC3H14, EMD, KIF22, CDC42EP1, TJP1, NAP1L4, CAD, DNAJC2, TAF1C, PDCD4, TPM4, RNF169, CIC, RBM10, PAK4, ATXN2, DIDO1, EPB41L1, USP19, BAZ1A, XPO4, PABPC1, PIKFYVE, TOPBP1, EXOC7, CAAP1, SRSF8, PLEKHG3, ACBD6, CTNNBL1, RPAP1, MOV10, PRPF40A, RICTOR, TRIP13, TFIP11, HNRNPA1, PSMA5, MIDEAS, BAP1, FIP1L1, MDC1, PTRH2, MED13, CARHSP1, TRIM3, ALYREF, PLPP1, PPP1R12A, RMI1, NUP155, TOM1, EHMT2, RANBP3, TUT7, PHIP, UTP14A, YEATS2, TTC1, MCM2, MAP7D3, PQBP1, POU2F1, PGK1, PALLD, GPS1, EIF3B, MRTO4, SNRNP200, RBM33, BRD4, RPL18, SLC38A7, SMPD4, NDUFB10, CLASRP, PRP4K, COPB2, TRPS1, KRTCAP2, PKMYT1, STK10, SMARCC2, HNRNPL, NCOR2, PPP4R2, MEPCE, ARHGEF16, TTF1, RAP1GAP2, HDAC2, TAX1BP3, PPP1R13L, TXNDC9, NUP42, DDX55, ERBB2, NME1, TMX1, BAG1, WDR11, KTI12, TCF20, VDAC2, HDAC6, NOL3, TRIM25, HNRNPA2B1, TOMM22, TK1, ZNF644, KIF2A, HDAC7, FAM174C, RECQL5, ZMYM4, WBP11
